Paper: PMC2710868
Gene lists read by software from the paper's tables and supplementary files (Rummagene). Names were converted to human gene symbols, whatever the organism studied; row order is not kept.

Column: msb200937.nxml--Unnamed_4
Caption: the mouse labyrinth, and prior work showed placental phenotypes when these genes were mutated (**Table III**)  List of all genes known or suspected to cause placental abnormalities in humansCDKN1CCUL7IGF2GPC3THBDAKT1GRB10
Genes (15): CTSH CTSE CTSZ CTSW CTSK CTSC CTSB CTSO CTSA CTSL CTSS CTSD CTSG CTSV CTSF

Column: msb200937.nxml--Human_symbol
Genes (7): CUL7 IGF2 GRB10 CDKN1C AKT1 THBD GPC3

Column: msb200937-s1.xls-SI_Table_VI-Unnamed_13
Caption: Supplementary tables SI-VIII
Genes (229): RENBP DPP9 INSR P4HTM PAPPA ATP2A3 DAPK2 ARMC6 GSDMD GATAD2A QPRT DCXR CRH PRMT7 AMDHD2 OLAH ACOX3 PLXND1 NT5C1B QPCTL CA1 GDF15 DHRS2 MAN2B2 PUS10 NNMT SCUBE2 TP53I11 STEAP4 CD38 MPI CRYBG1 PSTPIP1 TGM1 MAGEC2 VSIG4 FETUB RAB25 PRXL2B STING1 ITGA9 EPHB2 U2AF1L4 ABCA3 HDGFL3 EXOSC5 FRS2 IDO1 DEPDC1B GATB CPVL RRP12 PSMG4 SLC9A9 PPP1R37 SCLY XAB2 KRT23 NIPSNAP1 RPTOR ALKBH3 UNC119 TRMT44 COPZ2 PPP2R2D CYP19A1 HJURP ZNF346 EFEMP1 TNIP2 LIN28B GPR50 RASAL2 GDPD1 CDH3 ATP2A1 ENO3 MNAT1 SMARCD3 MTTP GLDC LRRC20 RBM19 SYP ELAPOR2 XYLB SERPINB2 ANAPC2 AGPAT3 DHTKD1 DGKE TNPO2 CLDN4 CLIC3 ERBB2 ATP6V1B1 COPS7B ABCB9 LAMA1 ITPKA ATP9A CDK5 XRN1 CPT1B ALOXE3 CAMK1 GSDME PDLIM3 MMP9 AHRR FRMPD1 DPP4 RING1 ODC1 HMGN5 PPFIBP2 ATP1A2 RMDN2 NCDN NAPRT CHDH GTF3C4 CAP2 LAMA2 GPSM1 ABLIM3 PYM1 PYCR3 BCL2 TPPP3 LYZ ADARB1 KIF5C RASAL1 PXN TRMT2A NOTCH2 THY1 COL15A1 KCNN4 WWTR1 PRG2 FBXW8 SLCO4A1 GTF2A1 SOD3 MMAB TRMT1 HNMT S100G SLC1A3 SRGAP3 CIAO3 TAC3 TREML2 COQ8B PPP5C ARHGAP10 OGN CAND2 ESRRG OAS2 FAM13A SLC27A2 EXOC3L4 AOX1 PRKG1 NECTIN4 CD46 COL12A1 KIF13A OPLAH ABHD14A-ACY1 RNASE1 URB2 EXOG TCN2 ARHGEF16 PLA2G2A EBI3 PADI2 CITED1 DUS2 CASKIN1 PTK7 RAB32 SH3PXD2B TRAM2 CD14 LVRN AGPAT4 IGF2BP1 COPS9 TAOK2 OPHN1 FMO1 KYNU SMG6 EEF1A2 PPP1R12B B3GNT3 AGPAT2 B3GNT7 CD163 HGF ADSS1 CAMSAP3 NCAM1 CYP2S1 AIF1 PIR UAP1L1 PKN1 HKDC1 NEBL IRS2 VNN1 BICDL1 CSF3R CLEC3B SLC16A9 FABP3 SLC16A10 KRT1 ADAT1 GHRH ALOX5 ERBB3 TAMM41

Column: msb200937-s1.xls-SI_Table_VI-Unnamed_15
Caption: Supplementary tables SI-VIII
Genes (223): PIR TRAM2 ZNF346 QPRT TRMT1 LAMA1 PRXL2B OPHN1 SLCO4A1 OPLAH ITGA9 THY1 CAP2 ATP6V1B1 CD38 ALOXE3 ATP9A KIF13A BICDL1 MMP9 MTTP TRMT44 FRMPD1 DHRS2 URB2 NNMT MNAT1 FMO1 AGPAT2 ALKBH3 GPR50 VSIG4 IRS2 INSR PADI2 DGKE PDLIM3 XAB2 XRN1 RING1 SH3PXD2B SYP QPCTL U2AF1L4 ADSS1 CDK5 GTF3C4 GSDME GHRH SMARCD3 S100G MAN2B2 WWTR1 AGPAT3 HKDC1 RASAL1 FRS2 COQ8B CITED1 SMG6 SERPINB2 FBXW8 ALOX5 ABCB9 GSTT1 PPFIBP2 PPP5C LAMA2 SOD3 GPSM1 CYP2S1 MAGEC2 KIF5C GATB STING1 PDCD6 AOX1 SRGAP3 TNPO2 TAC3 VNN1 ACY1 ATP1A2 TNIP2 NCAM1 DUS2 DHTKD1 COPS7B NIPSNAP1 SLC9A9 SLC16A10 KRT1 ADARB1 HMGN5 ANAPC2 CD163 B3GNT7 DPP9 CD46 LIN28B RAB25 IGF2BP1 XYLB ERBB2 ESRRG CPT1B DPP4 TREML2 CDH3 ENO3 PAPPA PRG2 NOTCH2 MPI GSDMD ABLIM3 CAMK1 CAND2 ARMC6 RBM19 CD14 ABCA3 PYCR3 NECTIN4 PXN SCLY EBI3 PPP1R12B DAPK2 KCNN4 CASKIN1 NEBL OAS2 GDPD1 ADAT1 TP53I11 TGM1 CLDN4 COPZ2 CRH EEF1A2 ODC1 RENBP EXOG IDO1 AMDHD2 RASAL2 PRKG1 RNASE1 ATP2A1 HGF CAMSAP3 MMAB CIAO3 SEPTIN4 CSF3R RDH14 GDF15 ATP2A3 UNC119 PTK7 FETUB TAOK2 RAB32 GLDC SLC16A9 AGPAT4 CLEC3B KYNU PYM1 CHDH OGN COPS9 ERBB3 PLXND1 NAPRT ACACA DCXR GATAD2A SLC27A2 DEPDC1B CA1 CYP19A1 BCL2 B3GNT3 PUS10 COL12A1 FABP3 TPPP3 LYZ PPP2R2D TCN2 ARHGEF16 EPHB2 PLA2G2A OLAH ELAPOR2 FAM13A GTF2A1 SCUBE2 COL15A1 ITPKA RRP12 SLC1A3 EXOC3L4 LRRC20 PSTPIP1 EXOSC5 RMDN2 STEAP4 ACOX3 UAP1L1 NCDN AIF1 CLIC3 PRMT7 PKN1 TAMM41 EFEMP1 ARHGAP10 KRT23 CPVL HNMT

Column: msb200937-s1.xls-SI_Table_VII-Unnamed_13
Caption: Supplementary tables SI-VIII
Genes (177): TBX4 VEGFA ARNT PTK2 PDGFRA PDPK1 NOTCH2 RICTOR EVX1 EPO SSB BRAF ITGB8 GJC1 LDB1 HS6ST1 PPP1R8 NF2 EGFR ESRRB CUL3 NSDHL RANGAP1 BIRC6 ERF ITGAV NODAL FURIN ASCL2 NCOA6 ABCB7 MTOR FGG MAP3K3 FBXO5 ZNF830 LAMA5 EOMES PKD2 CHUK MET TFDP1 PHLDA2 TAL1 DLL4 CSNK2B MAPK14 GRB2 FOXD3 DLC1 TGFBR1 TTPA CDX2 MPI LAMA1 SMAD4 IL5 DUSP9 ETS2 MAPK1 FN1 PRDM1 SMAD2 PLK2 SLC8A1 RB1 WNT7B TXN RSPO3 UBR5 PTEN UBE2L3 CELF1 TBP CSF2 RAF1 COMMD1 COPS5 CRKL MIB1 HIRA GAB1 MED1 CUL7 EGLN1 CDKN1C GJB2 ZFP36L1 GNPNAT1 SERPINC1 PDGFRB MDFI SMAD5 NOTCH1 ENPP2 RAD23B SOX2 AGO2 BRCA1 FOSL1 DNMT3L PDGFB VPS26A DAXX HNRNPU CHM FEN1 MAPK7 HMGCL RAPGEF2 PPARD CENPA NCKAP1 THBD WNT2 HSF1 BIRC5 UBP1 AKT1 ELF5 KRAS DPH3 FOS FGFR2 MECOM SMAD1 JUP CR1L DLX3 ADAM17 TRRAP MAP2K1 MFN2 PLPP3 SNX13 CDH1 ADM ITGB1 CITED1 GJB3 MED24 IGF2 CCNF DAD1 SENP1 PPARG TGFB1 LPAR3 CTNNB1 SPINT1 CXADR IPMK TFAP2C GMNN ABCA1 FRS2 HGF RECQL4 ARFRP1 ZPR1 VCAM1 SMARCB1 FBXW8 COPS2 F2R SUPT20H SS18 DHX9 GPC3 TXNRD1 HUS1 CCN1 HGS GRB10 MEST COPS3 ITGA4

Column: msb200937-s1.xls-SI_Table_VII-Unnamed_15
Caption: Supplementary tables SI-VIII
Genes (179): NODAL WNT2 ITGB1 SNX13 GJB3 HUS1 RB1 TFDP1 FURIN ABCA1 F2R MECOM TXNRD1 MDFI GJB2 GRB10 SMAD5 PKD2 BIRC6 SMARCB1 ZPR1 NCOA6 COMMD1 TBX4 ADAM17 MAPK1 ENPP2 HGF CDX2 ERF LAMA5 UBE2L3 ETS2 PDPK1 ITGB3 FRS2 HIRA FOXD3 HS6ST1 CXADR RAD23B LPAR3 FGG TTPA CHM EGLN1 WNT7B BRCA1 ITGAV ITGB8 MET MAPK7 FN1 DNMT3L PLK2 FGFR2 GPC3 HGS COPS3 LDB1 SLC8A1 MEST RAF1 GJC1 FOSL1 PDGFRA PDGFB SS18 MAP2K1 TRRAP DPH3 HNF1B RECQL4 PLPP3 SPINT1 UBP1 CCNF ZFP36L1 IPMK MAP3K3 AKT1 CHUK PPARG BRAF MED1 TGFB1 CITED1 HSF1 DAD1 SSB CRKL DLX3 NOTCH2 CELF1 EGFR UBR5 NSDHL COPS5 IGF2 GMNN ZNF830 NF2 CSF2 ARNT GNPNAT1 PHLDA2 LY6G5B IL5 BIRC5 MAPK14 KRAS SOX2 NCKAP1 CR1L SUPT20H EOMES PPP1R8 MED24 NDUFA13 DLC1 RAPGEF2 AGO2 ASCL2 ARFRP1 EVX1 CCN1 SENP1 VCAM1 FBXO5 MPI FBXW8 THBD TGFBR1 CUL3 SMAD1 LAMA1 HNRNPU CTNNB1 CENPA DUSP9 RTEL1 ESRRB PPARD MTOR FOS FEN1 CUL7 COPS2 JUP MFN2 TAL1 TBP EPO DLL4 PRDM1 CDH1 SMAD4 SERPINC1 ITGA4 DHX9 GRB2 TXN SMAD2 CDKN1C RSPO3 VPS26A ADM VEGFA PTK2 HMGCL PDGFRB ELF5 RANGAP1 GAB1 MIB1 DAXX NOTCH1 ABCB7 TFAP2C
